Paper: PMC13704949
Gene lists read by software from the paper's tables and supplementary files (Rummagene). Names were converted to human gene symbols, whatever the organism studied; row order is not kept.

Column: v1.xml-Table_2-Gene
Genes (7): GPR101, TRPM3, LPA, BCL11B, TGM6, GJB2, PKP2
